Gene lists read by software from the paper's tables and supplementary files (Rummagene). Names were converted to human gene symbols, whatever the organism studied; row order is not kept.

Genes (450): TRMT10A, INO80D, FIBIN, TAC3, PROS1, GZMH, TLR3, CHN1, PSME4, KIF5B, GSTM3, LRP2BP, CD36, ATP2B1, MTM1, TPR, HCFC2, ADAM17, GJA8, SPIC, PKN2, AHCTF1, RIBC1, MYBPH, OSTF1, SNX18, GPSM2, CCDC88A, AKT3, PMPCB, CLEC4D, PIK3CB, PTPRB, NRP1, ZNF566, KIAA0753, P2RY12, CAST, HMGCR, RP2, TUFT1, GEM, TGFB2, UBE2Q2, SNCB, SEC24A, ITGB1, PPP1R15B, FRZB, HPS5, CLIC2, KLHL42, UTP15, MYOM1, HTR1A, PCDHGA4, PIK3C3, PANX1, TRMT1L, TRH, ZNF208, FEZ2, MAN1A2, SNX9, XPOT, POLK, LAMA5, FYTTD1, CSGALNACT2, SPPL2A, NUP54, NUDT7, CX3CR1, FSTL4, USP46, SLC35F3, LAMB1, XRN1, F13A1, LPL, PDZK1, RASGEF1C, SCD5, XPR1, FDFT1, PTPRR, SMPDL3A, CRLF2, RAB1A, TSLP, ACOX1, GGPS1, NAE1, SYT5, PPBP, PPP1R14C, C1QTNF7, BACH1, GPLD1, PCBD1, OR8D4, IFNG, CPM, CRISPLD2, OAT, REST, BROX, MSH3, PLD2, PCDH8, LAMP5, SCG2, MOGAT2, GMPR, FRY, ANKHD1, TMEM255A, SLC18B1, SP140L, B3GNT6, ANGPT1, MAP4K5, PRELID3B, SLC25A51, TTR, CBL, NBN, XK, IGFBP7, ZMYND8, NKX2-3, CRIP3, ALOX5AP, KRAS, KLRC1, EXOC5, CASP1, NELL2, MSMO1, FABP2, CLIC4, ZNF445, BAZ1A, KMT5B, ALPK2, PNPT1, GALNT14, SLC7A14, SYTL4, WDHD1, RUFY2, PRODH, TUBD1, PDE4DIP, ILDR1, RASD2, TOR1AIP1, NEXN, NAP1L5, ZFYVE9, ADGRG1, TRDMT1, G2E3, CRYBA1, KLF7, SCTR, ABCA4, MORC3, MAP2, RIDA, SDAD1, LOXL3, HERC4, FCAR, CALD1, EEIG2, ADAMDEC1, PRXL2C, ADIG, ADTRP, TNRC6A, MAOA, RMND5A, CCDC191, GLB1L, AGPAT4, CCDC150, HGF, PPP2R2B, SLC12A2, DOCK4, ANKRD31, CNTLN, SPATS2L, GRB14, ZNF583, FGF18, ZBTB33, FAM185A, EOGT, TRPM6, RNF7, PIGA, STRN, EFEMP1, FNBP1, HAUS5, ARL4A, DOC2A, TPM1, CDO1, USP13, KTN1, FPGT, FAM151B, NPPA, FKBP5, TPPP, TUBA3E, TBCEL, HTATIP2, SNX29, SERINC2, TTC28, TANC1, ZNF547, NEGR1, MTX3, PTPN4, ZNF569, PLXDC2, BLZF1, RNF214, CDH22, GPR143, AVIL, PLXNB3, NR3C1, HMMR, NT5DC1, DSTN, SELENOP, TRMT10C, GTF2H3, CLU, ANKRD49, KATNAL2, ZNF165, ACTA2, CDK3, JAKMIP2, HSD17B12, CDC14B, TOPORS, MCM8, CARD10, ITPR2, PEX11A, DTX3L, CA5A, RHOBTB1, CEMIP2, XKR6, PRDM4, PEX5, TPMT, GPR119, PRMT3, RAPGEF2, UCHL1, CYB5A, RHOQ, DEFB1, METRNL, TBC1D19, AMT, IGLL1, FCN1, SSX2IP, DSE, ARSB, GIMAP7, ENDOD1, NAPB, KLHL7, COMMD10, CRYZ, ARHGAP21, GPC3, CEP135, CLCA2, FGF1, PPIG, GNG12, UCHL3, MSRB3, TNFSF10, EPS15, CLIC5, ARHGEF28, CYB5R2, CYP51A1, ANO6, EPB42, NNAT, FCGR3A, EFCAB9, KCTD7, KMT2E, CTCF, IGSF6, IQGAP1, PLCD4, WTAP, ACAD11, TRIM7, RAPGEF4, POLR3G, ENPP4, SCP2, RPRML, TMCC2, NBR1, ACBD5, IFIT2, SCARB2, TRMT10B, CIDEA, ODF2L, DPYD, FBH1, ZNF175, STK38L, ZNF502, GIN1, FRYL, RASSF6, TIPARP, SAG, SHCBP1L, PCDHGB4, CDADC1, IFIH1, NLN, DNM1L, NRIP3, GPR180, ARHGAP26, HSD17B3, RRAGD, ALDH1A1, CTNNA3, CEP57, GNG4, SEMA3C, C5, MTRR, VNN1, ART5, ORC2, ZNF169, PSMA4, TSPAN32, PROX1, PBRM1, ATP2B2, DBF4, RET, CFI, STAU2, ACTN2, INTS13, FNDC3B, TUBA4A, CUL4B, VPS13B, PKIB, SNAP23, SRPX, TRMT9B, KIAA0408, N4BP1, ADM, CFAP44, SLC24A3, CEP162, GLI3, FAM114A2, ZFP62, UBXN8, CRABP2, USP37, DNAJC9, NCAPD2, OXCT1, FER, CUBN, S100A12, QSER1, VWF, RNF168, ECT2, ANKRD22, KMO, CLTC, SGO1, PALS1, MYO6, ANO10, NOD1, UROS, PHACTR2, CA4, ERAP1, SEZ6L2, KRT75, CUL5, HMGCS1, F11R, CYP4V2, MYOF, GBP5, MPHOSPH9, SLCO4C1, ABCC4, TXNDC16, EXOC3L4, ZNF582, PNRC2, MAGEB18, DBT, ERO1A, IDO2, KIF23, ERCC8, TPM4, FRMD4B, IDO1, FMO2, FAM204A, LILRA4, HOMER1, ZNF382, ZNF567, SMC5, P4HA1, GHSR, TLR6, GCC2, MN1
Column: pone.0138874.s004.xls-Sheet1-Unnamed_5
Caption: significantly up-regulated in the fat-1 transgenic cattle than in the wild-type cattle (Fig 1A, **S2**)  Discrepancy of the expression and up regulation of transcripts in the fat-1 transgenic cattle.(XLS)  Click here for additional data file

Genes (742): DCN, PTDSS2, FOXI1, OTULINL, JUN, ASAH2, GFI1B, XCL1, CREB3L1, POU2F3, FBLN1, NSMF, ITPK1, ZNF575, ZMAT5, NPM3, AGMO, OR2M3, JUNB, APP, TMED1, FSTL1, TAF6L, SECTM1, RBMS2, ADGRG7, CRX, LMTK3, SH3BP5L, DNAJB5, SGK1, DCXR, GIT1, LAYN, KCNK7, FBXL14, IFITM5, TBC1D22B, MS4A10, UBE2M, KIRREL3, SLC44A4, RAB40C, ZCCHC10, SMPD3, TMEM183A, CCDC106, ZFP36L2, LRRC73, SLC38A5, IFT122, TMEFF2, IPO4, HS6ST3, GLI1, PHF19, ZP3, EGFL7, SLC25A22, SLC13A2, IL27RA, MAD2L2, TMEM106C, IGF2, HBE1, TRIB1, CACNA1A, GFRA3, MIB2, LHB, SUPT4H1, CCDC22, NFKBIE, AGAP3, PRRG3, CNFN, DRC1, MYL3, ENO2, RNF186, NRBP1, PPP1R1A, CENPV, TLE2, DUSP2, GRIN2A, CSPG4, TSPAN4, RIPOR1, TFR2, NUDT10, OSBPL6, HS3ST1, THAP7, BAG3, FAM117A, MARCKS, SYNGR1, COXFA4L2, COX6A2, ZFP36, PRAM1, SNCA, TARP, PLP1, MBD3, KLK15, MIF, FAM131A, MAP1B, CPA5, MINK1, SLC29A1, GADD45B, PTOV1, MRGPRF, BEND3, ASPSCR1, TMC6, CRYGD, LY6E, DZIP1, MRPL43, TMEM201, MAPK15, IL1RN, BMF, IGFALS, SLC9D1, CALM3, NRTN, TNFSF9, PHLDA2, LRRC4B, CHD3, PLEKHJ1, CCDC27, CAPN1, DLK1, CTSW, TAFA5, LPIN3, AMPD2, ZNF775, SP7, HGSNAT, HIRIP3, SLC29A2, CHPF, NUP160, CLCN2, PYGM, ZDHHC16, DPF1, DDIT4, P4HTM, HDAC11, ABHD8, CPNE6, ATG7, OPN1LW, PFDN4, U2AF2, APOA1, NCAPH, MGLL, MPND, SIX5, ASB10, SLC48A1, ABCG1, ZNF428, MACROD2, HCAR3, NPR2, PPP1R15A, ST6GALNAC6, CD200, UTS2R, TSSC4, CLPTM1, LSM7, ACP5, EGR1, OR2L13, SLC6A12, HGFAC, COX6B2, SH3BP4, GFPT2, NLGN2, KCNE5, RUNDC3A, DRAP1, TOLLIP, ZFAND2B, MTX1, GRTP1, PATZ1, LPAR2, GPRC5C, RHOD, CYP4F3, SH3BP1, BCL9L, EPN1, FOSL2, ADGRE3, TRA, SLC22A6, PRG4, CPPED1, FOXP4, GADD45GIP1, MAPK8IP1, SHISA4, OTUD1, MCAT, PKIG, KYAT1, RNASET2, LNX2, CPZ, CD163L1, GRPEL2, CEACAM1, EDN1, GGA1, KRT4, DLX3, GPBAR1, CNKSR1, IGFBP4, PRKG2, LIN37, FBXO21, IKBKE, FFAR4, MMRN2, TPST1, TMIGD2, DOCK5, SLITRK2, EMP2, ARMCX6, AMH, ITGAE, SETD3, IER3, ZNF584, TEAD3, EXTL2, MASP1, PLCD3, ACD, NRXN2, NEFH, PPP1R16A, PTPRU, VPS26B, IPO11, MXRA8, TCF7, NR2F6, BDH2, DBNDD1, HAPLN4, MIEF2, F2RL3, FSCN1, ARHGEF10, CDCA5, EXOSC4, SSBP4, SLC4A11, NEBL, SCLY, STMN1, ISYNA1, STAT5A, COX7A1, SLC5A6, PCBP1, CDC42EP5, GCSAM, IMP3, ZNF205, RSPH10B, PCBP3, TMEM117, KCNF1, CEP112, PRXL2B, EMID1, THBD, UNC93A, STK25, FAP, RBM38, MARCKSL1, BAIAP2L2, FKBP10, NOXA1, ZNHIT1, ITGB7, RTP1, PKDCC, GYPC, ACAD10, APIP, MATK, NAXD, KCTD15, RPUSD4, THBS1, FAM170B, CDC42BPG, GRPR, CD3D, PLVAP, CDYL, CCAR2, NAGA, NFKBIA, NPHP1, LIMS2, OSBPL10, GEM, PYGO2, UPK3BL1, CYGB, PLSCR3, TMEM35A, MMP1, INSL3, OR4K14, CFAP45, ETS2, COMP, SPEG, TSPAN15, CBX6, JUP, FIS1, WHAMM, TUBB3, CPSF4, IL16, EHMT1, CORO6, PCSK2, SLC4A2, SKP2, PTPDC1, LPCAT4, NAALADL1, FOXN3, EIPR1, SYN1, LYG2, CDH11, OR52D1, TNNI3K, BID, ZNF133, IL10, TSKU, CLIP3, SLC16A13, PKP4, TUBG1, EHMT2, WDR6, UBE2S, IER5, NFIL3, IGSF9, ANKRD34A, TNFRSF18, RAI1, TCP11, SCMH1, PJA1, SPDYC, PITPNM1, SERPINB7, SLC47A2, MAP4K2, MOG, MOCS3, CREG1, STXBP1, SNX9, CHST4, MLF2, CRTC3, RPS17, PHKG2, TRIM45, RABEPK, SLC38A10, PDGFB, DLG4, G0S2, SPRY2, TNS4, PLCB3, TMEM88, RCN1, GSTT1, DDAH2, MYO7B, SLC6A20, CDC37L1, HYAL2, PMM1, ABCG4, ALAD, LRP8, DLX2, PYM1, KLHL22, RNPEP, L1CAM, COQ10A, SPINT2, ARHGAP27, FHIT, HES6, PDGFA, TARBP2, MARK2, DLG3, JAG2, MAF, BEND5, KRT19, FBLIM1, PDAP1, NSL1, GADD45A, OXT, OLIG3, CTU2, CEBPB, TMED3, RND1, SERPINB6, SERPINB10, SYNGR4, CADM3, TOMM34, CXCL12, SV2A, FOXA3, NEDD4L, EVA1B, HAND1, GPT, CRELD1, ZDHHC24, CCDC88B, ACSM2A, DBN1, BPI, RCOR2, CYP46A1, WDR17, SERPING1, BTG2, HPX, CYLC2, NR1D1, H2BC1, LTBP1, OLIG1, RANGAP1, ZC3H4, IGSF21, HPN, MPPE1, FXYD3, TJP3, ZNF383, FGD5, CREB3, CHST10, CYP39A1, TNFRSF12A, NIT2, RPL7A, P2RY2, ATP4B, TAGLN3, KLK5, CYSLTR2, MS4A8, IFI27, TNP1, KLRB1, ADAMTS8, CLN6, GAL3ST3, NACC1, G6PC3, HAPLN3, CXCL3, HDAC7, ANKH, CBY2, ZNF679, PLAU, LAMB2, SMYD5, KLK8, FBLN2, RND2, ADAMTSL5, SLC1A5, ATF3, BTD, KRT82, SLC4A3, KCNIP3, MFAP2, GAK, ZNF628, TLR5, TPO, CPT1B, CYP4A22, SURF4, SLC28A1, EPYC, LHPP, CYYR1, SGSM3, PTK7, NFIB, AARS2, AGRP, RAD9A, IRX3, RPP25, UBQLN4, BAP1, ZNF713, JAML, ARHGEF28, TMEM171, SHD, SOX13, NOCT, OR2V2, EPHA1, OTOS, VGLL4, MYO15A, EXPH5, FRMPD3, PER1, OR8G5, STARD10, SHC3, ZNF280B, RAB28, RHPN2, FSD1, IQSEC2, CDC25B, PRPS1, ALPI, RILPL1, SLC33A1, POLRMT, FCRL6, DIRAS3, BPIFB2, SULT2B1, MMP15, ITGA3, ICAM5, ZWINT, CXCL6, S100A16, COL18A1, PYCR1, ASB13, CD83, HEPACAM, MRPL28, TRPC4, SOBP, CH25H, GDAP1L1, TFAP4, MAGED4B, BCAS1, IGLL1, KCTD1, SPAG11B, PDZD9, CAVIN1, TLE5, CPTP, NT5M, AURKC, KPNA7, LRP5, GRK2, LRRC8A, LTBP3, NDRG4, SPATA3, TCF7L1, SCGB1C1, C1QL2, FOXRED1, SNTA1, ACTN1, TMEM59L, KCNH3, ZNF462, MYT1, TK1, FAM78A, IER2, PTPRCAP, C1QL1, PLPP2, BEX2, H2BC5, PLD3, CELF1, ACKR3, TSGA10IP, PRSS16, SALL2, MED25, DUSP4, TNFAIP3, CARMIL3, CCDC159, AKR1B1, CCR9, CXCL2, NET1, DRP2, PCBP4, HUNK, SLC39A14, DNPEP, DGCR6, USP18, FAM53C, GPSM1, NOP53, COL6A2, ERGIC3, ADGRL1, UGT8, NCALD, SLC16A10, EFNA1, LCK, SLC25A25, ZNF219, SPON2, ATP7B, ZCCHC14, HNF4A, PARK7, ALOX12B, MC1R, ADAMTS10, MICALL1, MAD2L1, ERF, TRD, KCNH2, COL11A2, ZBTB4, SETD1A, NECTIN2, CLCN1, UQCRFS1, EIF1, SYN3, RNF19B, DTX1, CXCR4, SLX1A, TAP2, CDC42SE2, TFPT, KLK1, EMILIN1, ZFPM1, MYOZ3, CCL19, HES1, NXN, INSM2, FBXO24, MIER2, NAA30, TMC8, DUSP1, RPL37A, ANK1, CAPN10, ZNF771, WDR74, MED15, ICAM1, PTPN7, PLK3, ASMT, CAMSAP1, RIMS4, HOMER2, RPS26, MMP25, SIRT4, SAXO4, PPP6R2, NELFE, DCTPP1, MACROD1, SERPINB8, RBFOX3, CSDC2, LPXN, PNLIPRP2, PCDHB6, BCL7C, FABP3, FASN, PGBD1, MFSD6L, TM2D3, CSRNP1
Column: pone.0138874.s005.xls-Sheet1-Unnamed_5
Caption: in the fat-1 transgenic cattle than in the wild-type cattle (Fig 1A, S2 and **S3**)  Discrepancy of the expression and down regulation of transcripts in the fat-1 transgenic cattle.(XLS)  Click here for additional data file

Paper: PMC4591129
